Paper: PMC11385381
Gene lists read by software from the paper's tables and supplementary files (Rummagene). Names were converted to human gene symbols, whatever the organism studied; row order is not kept.

Column: pr4c00490_si_001.pdf-2-TFRC
Genes (14): ACTN4, FLNA, FN1, GSN, HSPA5, JCHAIN, LGALS3BP, MSN, PFN1, PPIA, PRDX2, RAB5A, RAP1B, TUBA1C

Column: pr4c00490_si_001.pdf-3-Unnamed_0
Genes (30): ACTN1, BCAM, CA4, CALU, CD109, CD36, CD9, CIB1, CLIC2, CLTB, EDNRB, GPRC5A, KRT17, KRT6A, LSR, MUC1, OIT3, PALM, PDIA3, PDLIM1, PSAP, RAD23B, RAP1B, RRAS, S100A13, S100A2, SLC44A4, SND1, TUBA4A, UTRN

Column: pr4c00490_si_002.xlsx-EV_protein_reference_list-EV_protein_reference_list
Genes (107): A2M, ACLY, ACTB, ACTG1, ACTN4, AHCY, ALB, ALDOA, ANXA1, ANXA11, ANXA2, ANXA4, ANXA5, ANXA6, ARF1, ATP1A1, B2M, BSG, CCT2, CCT3, CCT5, CD63, CD81, CD9, CDC42, CFL1, CLIC1, CLTC, EEF1A1, EEF2, EHD4, ENO1, EZR, FASN, FLNA, FLOT1, FLOT2, FN1, GAPDH, GDI2, GNAI2, GNAS, GNB1, GNB2, GSN, H4C1, H4C14, H4C2, HBB, HSP90AA1, HSP90AB1, HSPA1A, HSPA4, HSPA5, HSPA8, ITGA6, ITGB1, JCHAIN, KPNB1, LAMP2, LDHA, LDHB, LGALS3BP, MFGE8, MSN, MVP, MYH9, PDCD6IP, PFN1, PGK1, PKM, PPIA, PRDX1, PRDX2, PTGFRN, RAB14, RAB1A, RAB5A, RAB5B, RAB5C, RAB7A, RAB8A, RAC1, RAN, RAP1B, RHOA, SDCBP, SLC16A1, SLC3A2, STOM, TCP1, TFRC, THBS1, TKT, TPI1, TSG101, TUBA1A, TUBA1B, TUBA1C, UBA1, VCP, YWHAB, YWHAE, YWHAG, YWHAH, YWHAQ, YWHAZ

Column: pr4c00490_si_002.xlsx-Figure_2d_VennD-82_Proteins_Common_in_HiRIEF-Control_pEVs_and_EV_protein_Reference_List
Genes (82): A2M, ACLY, ACTG1, ACTN4, AHCY, ALB, ALDOA, ANXA1, ANXA11, ANXA2, ANXA4, ANXA5, ANXA6, ATP1A1, BSG, CCT2, CCT3, CCT5, CD81, CD9, CDC42, CFL1, CLIC1, CLTC, EEF1A1, EEF2, ENO1, FASN, FLNA, FLOT1, FLOT2, FN1, GAPDH, GDI2, GNAI2, GNAS, GNB1, GNB2, GSN, HBB, HSP90AA1, HSP90AB1, HSPA4, HSPA5, HSPA8, JCHAIN, KPNB1, LAMP2, LDHA, LDHB, LGALS3BP, MSN, MYH9, PFN1, PGK1, PKM, PPIA, PRDX1, PRDX2, RAB14, RAB1A, RAB5A, RAB5B, RAB5C, RAB7A, RAN, RAP1B, SDCBP, SLC16A1, SLC3A2, TCP1, TFRC, TKT, TPI1, TUBA1C, UBA1, VCP, YWHAE, YWHAG, YWHAH, YWHAQ, YWHAZ

Column: pr4c00490_si_002.xlsx-Figure_2d_VennD-9_Proteins_Common_in_LG-_Control_pEVs_and_EV_protein_Reference_List; pr4c00490_si_002.xlsx-Figure_2d_VennD-9_Proteins_Common_in_HiRIEF-_Control_pEVs_LG-_Control_pEVs_and_EV_protein_Reference_List
Genes (9): A2M, ALB, GAPDH, HBB, HSP90AA1, HSP90AB1, JCHAIN, LDHA, LGALS3BP

Column: pr4c00490_si_002.xlsx-Figure_4a_VennD-90_Proteins_Common_in_HiRIEF-Cancer_pEVs_and_EV_protein_Reference_List
Genes (90): A2M, ACLY, ACTN4, AHCY, ALB, ALDOA, ANXA1, ANXA11, ANXA2, ANXA4, ANXA5, ANXA6, ATP1A1, B2M, BSG, CCT2, CCT3, CCT5, CD63, CD81, CD9, CDC42, CFL1, CLIC1, CLTC, EEF1A1, EEF2, EHD4, ENO1, EZR, FASN, FLNA, FLOT1, FLOT2, FN1, GAPDH, GDI2, GNAI2, GNAS, GSN, HBB, HSP90AA1, HSP90AB1, HSPA4, HSPA5, HSPA8, ITGA6, ITGB1, JCHAIN, KPNB1, LDHA, LDHB, LGALS3BP, MFGE8, MSN, MVP, MYH9, PDCD6IP, PFN1, PGK1, PKM, PPIA, PRDX1, PRDX2, PTGFRN, RAB14, RAB1A, RAB5B, RAB7A, RAB8A, RAN, RAP1B, RHOA, SDCBP, SLC16A1, SLC3A2, STOM, TCP1, TFRC, THBS1, TKT, TPI1, UBA1, VCP, YWHAB, YWHAE, YWHAG, YWHAH, YWHAQ, YWHAZ

Column: pr4c00490_si_002.xlsx-Figure_4a_VennD-58_Proteins_Common_in_HiRIEF-_Cancer_Plasma_and_EV_protein_Reference_List
Genes (58): A2M, ACLY, ACTN4, AHCY, ALB, ALDOA, ANXA1, ANXA2, B2M, BSG, CD81, CD9, CFL1, CLIC1, CLTC, EEF1A1, EEF2, ENO1, EZR, FLNA, FN1, GAPDH, GDI2, GSN, HBB, HSP90AA1, HSP90AB1, HSPA4, HSPA5, HSPA8, ITGB1, JCHAIN, LAMP2, LDHA, LDHB, LGALS3BP, MSN, MYH9, PFN1, PGK1, PKM, PPIA, PRDX1, PRDX2, RAN, SLC3A2, TFRC, THBS1, TKT, TPI1, UBA1, VCP, YWHAB, YWHAE, YWHAG, YWHAH, YWHAQ, YWHAZ

Column: pr4c00490_si_002.xlsx-Figure_4a_VennD-57_Proteins_Common_in_HiRIEF-_Cancer_pEVs_HiRIEF-_Cancer_Plasma_and_EV_protein_Reference_List
Genes (57): A2M, ACLY, ACTN4, AHCY, ALB, ALDOA, ANXA1, ANXA2, B2M, BSG, CD81, CD9, CFL1, CLIC1, CLTC, EEF1A1, EEF2, ENO1, EZR, FLNA, FN1, GAPDH, GDI2, GSN, HBB, HSP90AA1, HSP90AB1, HSPA4, HSPA5, HSPA8, ITGB1, JCHAIN, LDHA, LDHB, LGALS3BP, MSN, MYH9, PFN1, PGK1, PKM, PPIA, PRDX1, PRDX2, RAN, SLC3A2, TFRC, THBS1, TKT, TPI1, UBA1, VCP, YWHAB, YWHAE, YWHAG, YWHAH, YWHAQ, YWHAZ
